Source: Rummagene, which extracts columns of genes from supplementary tables. Genes are given as human symbols even where the study used another organism, and not in the table's order.

Genes (207): ABLIM3, ADIRF, AFAP1L1, AGPAT5, AKAP12, AKR1B10, AKR1C3, ALCAM, AMIGO2, ANKRD22, ANO1, ANXA1, APOL3, ARHGDIB, ARL4C, ASPH, ATG4A, ATOX1, BAG6, BANK1, BCAR3, BDNF, BHLHE23, BIRC3, BLVRB, BST2, C1orf116, C20orf204, C2CD4C, CA12, CALB2, CALD1, CASP4, CASP5, CCDC9B, CCK, CCN2, CD274, CDKN2C, CKLF, CLIP4, CNTN1, COL12A1, COL13A1, COL4A5, COL4A6, CPQ, CRABP2, CST3, CST5, CSTA, CYB5A, CYB5B, CYP24A1, CYRIA, DHRS2, DLG4, DNAJC22, DUSP4, EDN1, EHF, EML1, EMP1, EPAS1, EPB41L4A, EPS8, FABP6, FAM110C, FAM25A, FAM50B, FBXO2, FGF9, FMR1, FSD1, GALNT5, GALNT7, GCNT3, GFRA4, GLIS3, GNAI1, GNE, GNG11, GPAT3, GPER1, GXYLT2, HBA1, HBA2, HCLS1, HDGF, HEMK1, HSPH1, IAH1, IFI6, IFIH1, IFIT1, IFIT2, IL18, INAVA, ITGA3, ITGB4, ITIH1, JUN, KCNH3, KIRREL2, KITLG, KRT15, KRT23, KRT34, LAMA3, LAMB3, LAMC2, LCP1, LIF, LOC728743, LRP1B, LURAP1L, MACF1, MAMLD1, MAP7D1, MCAM, MECOM, MKX, MOB3B, MPP7, MYL2, NAA35, NES, NEURL1, NGEF, NIBAN1, NME4, NRG1, NSUN2, NT5E, NUPR1, ODAD2, OGDHL, OSBPL10, OSGIN1, PAGE4, PALM3, PAM, PDE4B, PDGFC, PKP3, PLEKHA4, PLPP3, PMEPA1, PPP1R1A, PRKAA2, PRKACB, PROCR, PRRT2, PRSS23, PXDN, RADIL, RASL10A, REEP2, RNF182, RPS15A, RPS6KA5, RUNX1, S100A4, SALL4, SATB1, SERPINB8, SKAP1, SLC2A14, SLC39A8, SLC43A1, SLC4A3, SLCO1B3, SLFN5, SMAD7, SMIM29, SNTB1, SOX4, SP5, SPP1, SSX1, ST6GALNAC3, STING1, STXBP6, SUSD2, TERT, TGFB1I1, TMEM40, TNFRSF6B, TNIK, TNNC1, TNXB, TSPYL2, TUBAL3, VIM, VPS35L, VSNL1, WWC3, XK, YEATS2, YME1L1, ZBED2, ZNF222, ZNF266, ZNF416, ZNF502, ZNF875, ZNF91
Column: pone.0311680.s001.xlsx-DEGs_in_GSE42387-Gene_symbol

Genes (10): BDNF, CD274, FGF9, IL18, ITGB4, JUN, NES, PRKACB, PXDN, SPP1
Column: pone.0311680.s005.xlsx-Sheet2-mRNAs

Paper: PMC11472961
